Gene lists read by software from the paper's tables and supplementary files (Rummagene). Names were converted to human gene symbols, whatever the organism studied; row order is not kept.

Genes (59): ADAM17, APH1A, APH1B, ATXN1, ATXN1L, CIRSR, CREBBP, CTBP1, CTBP2, DLL1, DLL3, DLL4, DTX1, DTX2, DTX3, DTX3L, DTX4, DVL1, DVL2, DVL3, EP300, HDAC1, HDAC2, HES1, HES5, HEY1, HEY2, HEYL, JAG1, JAG2, KAT2A, KAT2B, LFNG, MAML1, MAML2, MAML3, MFNG, NCOR2, NCSTN, NOTCH1, NOTCH2, NOTCH3, NOTCH4, NUMB, NUMBL, PSEN1, PSEN2, PSENEN, PTCRA, RBPJ, RBPJL, RFNG, SNW1, TLE1, TLE2, TLE3, TLE4, TLE6, TLE7
Column: media-1.xlsx-S7_Notch_Pathway-Gene

Paper: PMC10862883
